Paper: PMC2904485
Gene lists read by software from the paper's tables and supplementary files (Rummagene). Names were converted to human gene symbols, whatever the organism studied; row order is not kept.

Column: v1.xml-Table_1-Symbol; v1.xml-Table_3-Unnamed_0
Genes (20): PLVAP, COL1A1, INSR, EDNRB, COL3A1, PLXNA2, THY1, AKAP13, SOX4, ITGA5, HSPG2, PXDN, APOD, VWA1, ACKR3, CD248, LAMC3, MMP14, COL6A2, COL4A1

Column: v1.xml-Table_2-Antibody
Genes (9): COL6A2, ACKR3, COL1A1, SOX4, MMP14, HSPG2, CD248, COL3A1, COL4A1

Column: v1.xml-Table_4-Gene
Genes (13): AKAP13, PXDN, COL4A1, ACKR3, CD248, ITGA5, HSPG2, PLVAP, MMP14, COL6A2, COL1A1, SOX4, COL3A1
